Paper: PMC8462734
Gene lists read by software from the paper's tables and supplementary files (Rummagene). Names were converted to human gene symbols, whatever the organism studied; row order is not kept.

Column: Table_2.docx-0-
Caption: are shown in Figure 1C. The targets of PIs in mammals are shown in **Supplementary Table 2**  Click here for additional data file
Genes (15): PI15, PI16, PI3, SERPINA1, SERPINA4, SERPINB1, SERPINB10, SERPINB13, SERPINB4, SERPINB5, SERPINB6, SERPINB8, SERPINB9, SERPINI1, SERPINI2
